Paper: PMC4055161
Source: Rummagene, which extracts columns of genes from supplementary tables. Genes are given as human symbols even where the study used another organism, and not in the table's order.

Column: scrt434.pdf-5-Marker
Genes (20): CD19 CD8A CD34 CXCR4 IL3RA CD14 CD4 CD44 CD59 THY1 CD33 VCAM1 NT5E PTPRC ALCAM NCAM1 KIT IL10RA PROM1 CD7
